Paper: PMC7709089
Gene lists read by software from the paper's tables and supplementary files (Rummagene). Names were converted to human gene symbols, whatever the organism studied; row order is not kept.

Column: jamanetwopen-e2027754.nxml--Marker
Caption: P = .03 was still associated with a significantly decreased risk of adverse outcomes (**Table 2**)  Association of the Baseline MMP and TIMP Levels With Treatment OutcomesOR (95% CI)MMP-1MMP-2MMP-3MMP-7MMP-8MMP-9MMP-12MMP-13TIMP-1TIMP-2TIMP-3TIMP-4
Genes (10): MMP12, MMP13, MMP2, MMP3, MMP7, MMP8, MMP9, TIMP1, TIMP3, TIMP4
